Paper: PMC7344110
Source: Rummagene, which extracts columns of genes from supplementary tables. Genes are given as human symbols even where the study used another organism, and not in the table's order.

Column: fnins-14-00658.nxml--Target_Gene
Caption: PS2, TLR4, cluster of differentiation 14 (CD14) and their primer pairs were listed in **Table 1**  The sequences of genes and primer pairsGAPDHIL-1βIL-6IL-8IL-21APPAPLP1APLP2ADAM10BACE1PS1PS2TLR4CD14
Genes (11): IL6, GAPDH, APLP1, PSEN2, PSEN1, APP, BACE1, CD14, TLR4, APLP2, ADAM10
